Paper: PMC13647305
Gene lists read by software from the paper's tables and supplementary files (Rummagene). Names were converted to human gene symbols, whatever the organism studied; row order is not kept.

Column: Table2.docx-0-Antibody
Genes (6): CYP11B1, CYP11B2, NCAM1, NR5A1, STAR, TP53

Column: Table3.docx-0-Genes
Genes (12): AIP, ALK, CACNA1D, CDC73, EIF1AX, EPAS1, KRAS, MAX, RET, SDHA, TMEM127, TP53

Column: Table3.docx-0-Genes_1
Genes (11): ARID1A, ARMC5, CDKN1B, CSDE1, EZH2, GNAS, MEN1, NF1, SDHB, TSC2, USP8

Column: Table3.docx-0-Genes_2
Genes (11): ATM, ATP1A1, CTNNB1, DAXX, HRAS, KCNJ5, PRKACA, SDHC, SDHD, VHL, YY1

Column: Table3.docx-0-Genes_3
Genes (11): ATP2B3, ATRX, DNMT3A, EGLN1, KMT2A, KMT2D, PRKAR1A, PTCH1, RB1, SETD2, SF3B1
